Source: Rummagene, which extracts columns of genes from supplementary tables. Genes are given as human symbols even where the study used another organism, and not in the table's order.

Genes (10): NOTCH1, SF3B1, ATM, MYD88, RPS15, XPO1, FBXW7, TP53, BIRC3, SAMHD1
Column: oncotarget-08-71234.nxml--Gene_mutation
Caption: role in predicting a therapeutic response and tracking disease relapse (reviewed in [85]) (Table **1**)  Clinical relevance of the most important mutated genes in CLL patients studied by NGSTP53ATMRPS15BIRC3NOTCH1SF3B1MYD88XPO1FBXW7SAMHD1

Paper: PMC5642634
